Paper: PMC10716160
Gene lists read by software from the paper's tables and supplementary files (Rummagene). Names were converted to human gene symbols, whatever the organism studied; row order is not kept.

Column: 41420_2023_1713_MOESM5_ESM.xlsx-possible_targets-Gene_Symbol
Caption: PARP1, PTGS2, PLAU, and HDAC10, three of which were related to kinases (Supplementary Excel **S3**)  Supplementary Excel S3
Genes (66): ADAM17 ADAMTS5 AHR AURKA AURKB AVPR1A BCL2 CA9 CAD CASP1 CDK5R1 CHEK1 CSK CTSB CTSK DBH DCLK3 DDR2 EPHA3 EPHB2 F11 F2 F2R HASPIN HDAC10 HNRNPH1 ITGAL ITGB7 KCNQ4 KIF11 LCK MAP2K2 MAP3K10 MMP13 MMP3 MPO NFKB1 NOMO1 P2RY11 PARP1 PARP2 PDE4C PLAU PPARG PTGS1 PTGS2 RELA REN RPS6KA3 RYR2 SCN5A SCN9A SLC9A1 SMO SMPD1 THRA THRB TMPRSS2 TNK2 TUBA1A TUBA1B TUBA1C TUBA3D TUBA4A TUBA8 TUBB
